Gene lists read by software from the paper's tables and supplementary files (Rummagene). Names were converted to human gene symbols, whatever the organism studied; row order is not kept.

Genes (8): BMAL1 CLOCK CRY1 CRY2 NPAS2 PER2 PER3 TIMELESS
Column: 432_2024_Article_5917.nxml-Table_1-Circadian_gene

Paper: PMC11393214
